Paper: PMC7072992
Gene lists read by software from the paper's tables and supplementary files (Rummagene). Names were converted to human gene symbols, whatever the organism studied; row order is not kept.

Column: ijms-21-01230.nxml--Gene
Caption: of 92 RP genes, including 55 encoding large-subunit proteins and 37 encoding small-subunit proteins (**Table 1**)  Ribosomal protein (RP) genes identified in Nile tilapia genomeRPSARPS2RPS3RPS3ARPS4RPS5RPS6RPS7RPS8RPS9RPS10RPS11RPS12RPS13RPS14RPS15RPS15ARPS16RPS17aRPS17bRPS18RPS19aRPS19bRPS20RPS21RPS23RPS24RPS25RPS26RPS27-1aRPS27-1bRPS27-2aRPS27-2bRPS27ARPS28RPS29RPS30RPL3-1RPL3-2RPL4RPL5aRPL5bRPL6RPL7-1RPL7-2RPL7ARPL8RPL9RPL10RPL10ARPL11RPL12RPL13RPL13ARPL14RPL15RPL17RPL18RPL18ARPL19aRPL19bRPL21RPL22-1aRPL22-1bRPL22-2RPL23RPL23ARPL24RPL26RPL27RPL27ARPL28RPL29RPL30RPL31RPL32RPL34RPL35RPL35ARPL36RPL36ARPL37RPL37ARPL38RPL39RPL40RPL41aRPL41bRPLP0RPLP1RPLP2aRPLP2b
Genes (69): RPL35 UBA52 RPL30 RPS29 RPS21 RPL10A RPL36 RPL23 RPS18 RPL38 RPL18A RPS16 RPS9 RPS8 RPS13 RPL13A RPL13 RPS20 RPL24 FAU RPS14 RPL23A RPL8 RPS27A RPS3 RPL6 RPLP1 RPS11 RPS6 RPS3A RPL21 RPL17 RPL10 RPS2 RPL27 RPL34 RPL37 RPL29 RPL15 RPL35A RPS4X RPL11 RPS10 RPS15 RPL18 RPS7 RPL39 RPSA RPS26 RPL31 RPS15A RPS12 RPL36A RPS24 RPL7A RPL4 RPL9 RPS5 RPL32 RPS23 RPS28 RPL28 RPL12 RPLP0 RPL26 RPL27A RPL14 RPL37A RPS25
